Paper: PMC11303305
Gene lists read by software from the paper's tables and supplementary files (Rummagene). Names were converted to human gene symbols, whatever the organism studied; row order is not kept.

Column: fcimb-14-1413103.nxml-Table_5-Variable
Genes (5): MT-ATP6, MT-ND1, OTOR, F2, MT-CO1
